Paper: PMC5190007
Source: Rummagene, which extracts columns of genes from supplementary tables. Genes are given as human symbols even where the study used another organism, and not in the table's order.

Column: oncotarget-07-43052-s001.xlsx-Sheet1-LIST_OF_GENES; oncotarget-07-43052-s004.xlsx-Supp_Table_5-LIST_OF_GENES; oncotarget-07-43052-s003.xlsx-Supp_Table_5-LIST_OF_GENES
Caption: Targeted next generation sequencing analysis of 465 cancer-associated genes (**Supplementary Table 1**)
Genes (77): ABL1 AKT1 AKT2 AKT3 ALK ALOX12B AMER1 APC AR ARAF ARID1A ARID1B ARID2 ARID5B ASXL1 ASXL2 ATM ATR ATRX AURKA AURKB AXIN1 AXIN2 AXL B2M BAP1 BARD1 BBC3 BCL11B BCL2L1 BCL2L11 BCL6 BCOR BCORL1 BCR BLM BMPR1A BRAF BRCA1 BRCA2 BRCC3 BRD3 BRD4 BRIP1 BTK BUB1B CALR CARD11 CASP8 CBL CBLB CBLC CCND3 CCNE1 CD274 CD276 CD58 CD74 CD79A CD79B CDC45 CDC6 CDC7 CDC73 CDCA5 CDH1 CDK6 CIC CIITA CLTC CLTCL1 CREBBP CRLF2 CTNNB1 EP300 ERG ETV1

Column: oncotarget-07-43052-s001.xlsx-Sheet1-Unnamed_1; oncotarget-07-43052-s004.xlsx-Supp_Table_5-Unnamed_1; oncotarget-07-43052-s003.xlsx-Supp_Table_5-Unnamed_1
Caption: Targeted next generation sequencing analysis of 465 cancer-associated genes (**Supplementary Table 1**)
Genes (77): ABRAXAS1 CDK12 CDK4 CDK8 CDKN1A CDKN1B CDKN2A CDKN2B CDKN2C CDT1 CEBPA CHEK1 CHEK2 CNOT3 CREBBP CRKL CRLF2 CSF1R CSF3R CTCF CTLA4 CUL3 CYLD DAXX DCUN1D1 DDB2 DDR2 DICER1 DIS3 DNM2 DNMT1 DNMT3A DNMT3B DOT1L E2F3 ECT2L EED EGFL7 EGFR EIF1AX EPCAM EPHA3 EPHA5 EPHB1 ERBB2 ERBB3 ERBB4 ERCC2 ERCC3 ERCC4 ERCC5 ESR1 ETV4 ETV5 ETV6 EWSR1 EXT1 EXT2 EZH2 EZR FGFR1 FGFR3 FIP1L1 FOXO1 FUS GPC3 HMGA2 IL2 ITK JAK2 KAT6A KIF5B KMT2A LRIG3 MECOM MLLT10 TENT5C

Column: oncotarget-07-43052-s001.xlsx-Sheet1-Unnamed_2
Caption: Targeted next generation sequencing analysis of 465 cancer-associated genes (**Supplementary Table 1**)
Genes (77): FANCA FANCC FANCD2 FANCE FANCF FANCG FAS FAT1 FBXO11 FBXW7 FGF19 FGF3 FGF4 FGFR2 FGFR4 FH FLCN FLT1 FLT3 FLT4 FOXA1 FOXL2 FUBP1 FYN GATA1 GATA2 GATA3 GMNN GNA11 GNA13 GNAQ GNAS GNB1 GOPC GREM1 GRID1 GRIN2A GSK3B H1-2 H2BC5 H3-3A H3-5 H3C2 HGF HNF1A HRAS ICOSLG ID3 IDH1 IDH2 IFNGR1 IGF1 IGF1R IGF2 IKBKE IL10 NPM1 NTRK1 NTRK3 NUP214 NUP98 NUTM1 PAX5 PAX8 PDGFRB PICALM PLAG1 PML PPARG RAF1 RARA RET ROS1 RUNX1 SLC45A3 SS18 SSX1

Column: oncotarget-07-43052-s001.xlsx-Sheet1-Unnamed_3
Caption: Targeted next generation sequencing analysis of 465 cancer-associated genes (**Supplementary Table 1**)
Genes (65): IL6ST IL7R INPP4A INPP4B INSR IRF1 IRF4 IRF8 IRS1 IRS2 JAK1 JAK3 JUN KCNJ5 KDM5C KDM6A KDM6B KDR KEAP1 KIAA1549 KIT KLF4 KLF6 KLHL6 KMT2C KMT2D KRAS LAMB4 LATS1 LATS2 LMO1 LUC7L2 MAP2K1 MAP2K2 MAP2K4 MAP3K1 MAP3K13 MAPK1 MAX MCL1 MCM2 MCM3 MCM4 MCM5 MCM6 MCM7 MDC1 MDM2 MDM4 MED12 MEF2B MEN1 MET MITF MLH1 MPL SSX2 SUZ12 SYK TAF15 TCF12 TFE3 TMPRSS2 TPM3 USP6

Column: oncotarget-07-43052-s001.xlsx-Sheet1-Unnamed_4; oncotarget-07-43052-s004.xlsx-Supp_Table_5-Unnamed_4; oncotarget-07-43052-s003.xlsx-Supp_Table_5-Unnamed_4
Caption: Targeted next generation sequencing analysis of 465 cancer-associated genes (**Supplementary Table 1**)
Genes (56): MRE11 MSH2 MSH6 MTOR MUTYH MYC MYCL MYCN MYD88 MYOD1 NBN NCOR1 NF1 NF2 NFE2L2 NIPBL NKX2-1 NKX3-1 NOTCH1 NOTCH2 NOTCH3 NOTCH4 NRAS NT5C2 NTRK2 PAK1 PAK5 PALB2 PARP1 PBRM1 PDCD1 PDGFRA PDPK1 PHF6 PHF8 PHOX2B PIGA PIK3C2G PIK3C3 PIK3CA PIK3CB PIK3CD PIK3CG PIK3R1 PIK3R2 PIK3R3 PLK2 PMAIP1 PMS1 PMS2 PNRC1 POLE POT1 PPP2R1A PRDM1 PRKN

Column: oncotarget-07-43052-s001.xlsx-Sheet1-Unnamed_5; oncotarget-07-43052-s004.xlsx-Supp_Table_5-Unnamed_5; oncotarget-07-43052-s003.xlsx-Supp_Table_5-Unnamed_5
Caption: Targeted next generation sequencing analysis of 465 cancer-associated genes (**Supplementary Table 1**)
Genes (56): COP1 PRF1 PRPF40B PRPF8 PTCH1 PTEN PTPN1 PTPN11 PTPRC PTPRD PTPRS PTPRT PTTG1 RAC1 RAD21 RAD50 RAD51 RAD51B RAD51C RAD51D RAD52 RAD54L RASA1 RB1 RBM10 RECQL4 REL RHOA RICTOR RIT1 RNF43 RPL10 RPL5 RPS6KA4 RPS6KB2 RPTOR RYBP SBDS SDHA SDHAF2 SDHB SDHC SDHD SETBP1 SETD2 SF1 SF3A1 SF3B1 SH2B3 SH2D1A SHQ1 SMAD2 SMAD3 SMAD4 SMARCA4 SMARCB1

Column: oncotarget-07-43052-s001.xlsx-Sheet1-Unnamed_6; oncotarget-07-43052-s004.xlsx-Supp_Table_5-Unnamed_6; oncotarget-07-43052-s003.xlsx-Supp_Table_5-Unnamed_6
Caption: Targeted next generation sequencing analysis of 465 cancer-associated genes (**Supplementary Table 1**)
Genes (55): SMARCD1 SMARCE1 SMC1A SMC3 SMO SOCS1 SOX17 SOX2 SOX9 SPEN SPOP SRC SRSF2 STAG1 STAG2 STAG3 STAT3 STAT5B STAT6 STK11 STK40 SUFU TBX3 TCF3 TERT TET1 TET2 TET3 TGFBR1 TGFBR2 TMEM127 TNFAIP3 TNFRSF14 TOPBP1 TP53 TP53BP1 TP63 TRAF7 TSC1 TSC2 TSHR U2AF1 U2AF2 VHL VTCN1 WAS WRN WT1 XIAP XPA XPC XPO1 YAP1 YES1 ZRSR2

Column: oncotarget-07-43052-s004.xlsx-Supp_Table_5-Unnamed_2; oncotarget-07-43052-s003.xlsx-Supp_Table_5-Unnamed_2
Caption: case each (1/9, 11%); poor DNA quality precluded assessment of mutations in these cases (**Supplementary Table 4**)
Genes (77): FANCA FANCC FANCD2 FANCE FANCF FANCG FAS FAT1 FBXO11 FBXW7 FGF19 FGF3 FGF4 FGFR2 FGFR4 FH FLCN FLT1 FLT3 FLT4 FOXA1 FOXL2 FUBP1 FYN GATA1 GATA2 GATA3 GMNN GNA11 GNA13 GNAQ GNAS GNB1 GOPC GREM1 GRID1 GRIN2A GSK3B H1-2 H2BC5 H3-3A H3-5 H3C2 HGF HNF1A HRAS ICOSLG ID3 IDH1 IDH2 IFNGR1 IGF1 IGF1R IGF2 IKBKE IL10 NPM1 NTRK1 NTRK3 NUP214 NUP98 NUTM1 PAX5 PAX8 PDGFRB PICALM PLAG1 PML PPARG PRKAR1A RAF1 RARA RET ROS1 RUNX1 SLC45A3 SS18

Column: oncotarget-07-43052-s004.xlsx-Supp_Table_5-Unnamed_3; oncotarget-07-43052-s003.xlsx-Supp_Table_5-Unnamed_3
Caption: case each (1/9, 11%); poor DNA quality precluded assessment of mutations in these cases (**Supplementary Table 4**)
Genes (67): IL6ST IL7R INPP4A INPP4B INSR IRF1 IRF4 IRF8 IRS1 IRS2 JAK1 JAK3 JUN KCNJ5 KDM5C KDM6A KDM6B KDR KEAP1 KIAA1549 KIT KLF4 KLF6 KLHL6 KMT2C KMT2D KRAS LAMB4 LATS1 LATS2 LMO1 LUC7L2 MAP2K1 MAP2K2 MAP2K4 MAP3K1 MAP3K13 MAPK1 MAX MCL1 MCM2 MCM3 MCM4 MCM5 MCM6 MCM7 MDC1 MDM2 MDM4 MED12 MEF2B MEN1 MET MITF MLH1 MPL SSX1 SSX2 SSX4 SUZ12 SYK TAF15 TCF12 TFE3 TMPRSS2 TPM3 USP6

Column: oncotarget-07-43052-s004.xlsx-Mutation_Table_Summary-Case_No; oncotarget-07-43052-s003.xlsx-Mutation_Table_Summary-Case_No
Caption: case each (1/9, 11%); poor DNA quality precluded assessment of mutations in these cases (**Supplementary Table 4**)
Genes (8): CARD11 EP300 KLHL6 NOTCH2 PC RHOA TBL1XR1 TNFAIP3

Column: oncotarget-07-43052.nxml--Case_No
Caption: Sequencing and whole genome DNA copy number analysis showed inactivation of TNFAIP**3**  Genetic abnormalities in the two morphologic variants of dural MZLPCIgG4NOTCH2TNFAIP3TBL1XR1KLHL6MLL2/KMT2DCARD11RHOAMLL/KMT2ATNFRSF14PTPRC
Genes (9): CARD11 KLHL6 NOTCH2 PC PTPRC RHOA TBL1XR1 TNFAIP3 TNFRSF14

Column: oncotarget-07-43052-s003.xlsx-Supp_Table_3-Case_1
Caption: function mutations of TNFAIP3 were identified in 5/9 (56%) cases, including two novel variants (**Supplementary Table 3**)
Genes (57): ABRAXAS1 AMER1 ATM BRD3 BUB1B CARD11 CD276 CHEK2 CLTCL1 CSF3R EP300 ERCC2 FAS FBXW7 FGF4 FGFR3 FLT3 FUBP1 H1-3 HGF IFNGR1 IL6ST IRS1 JAK3 KDR KIF5B KLHL6 KMT2A MCM2 MCM3 MLH1 MRE11 MSH2 MTOR MYOD1 NF1 NOTCH2 NOTCH3 NPM1 NTRK1 PALB2 PIK3C3 PIK3R1 PLK2 PTCH1 PTPRC RAD50 RASA1 RHOA STAG3 TBL1XR1 TCF12 TET1 TET3 TNFAIP3 TNFRSF14 TSNARE1
